Paper: PMC7854529
Gene lists read by software from the paper's tables and supplementary files (Rummagene). Names were converted to human gene symbols, whatever the organism studied; row order is not kept.

Column: v1.xml-Table_1-VAT
Genes (8): BARX1, EYA1, GABRB3, IRX3, ISL1, KRT23, NRN1, SHOX2

Column: v1.xml-Table_1-PRAT
Genes (7): GRIN2B, HNF1A, IRX1, IRX2, PAX1, TCF23, WT1

Column: v1.xml-Table_1-Unnamed_6
Genes (8): ACTC1, GATA4, HOXC8, LMOD2, MYL4, MYL7, TNNC1, TNNI3

Column: v1.xml-Table_1-Unnamed_9
Genes (8): ALX1, EYA4, FOXD1, HAND2, HOXC10, ITGA8, LHX8, PLA2G5

Column: v1.xml-Table_2-VAT
Genes (7): DERA, GNG8, ITGB2, LDHAL6B, NRK, RAD51AP1, TCEAL2

Column: v1.xml-Table_2-PRAT
Genes (6): CSMD2, ELN, OTOGL, SEMA3C, WDR87, ZCWPW1

Column: v1.xml-Table_2-Unnamed_6
Genes (8): AKAP4, ANLN, HOXA6, HOXB6, HOXB7, LMTK3, SH3RF2, ZMAT1

Column: v1.xml-Table_3-Unnamed_0
Genes (10): AKAP8L, ARGLU1, LMTK3, PRPF40B, RHOJ, SEMA3C, SREK1, SRRM2, SYCP2, THNSL2
